Gene lists read by software from the paper's tables and supplementary files (Rummagene). Names were converted to human gene symbols, whatever the organism studied; row order is not kept.

Genes (5): CD36 ICAM1 JAM2 PECAM1 SELP
Column: 12936_2019_Article_2764.nxml--Receptor

Paper: PMC6458601
